Paper: PMC4114804
Gene lists read by software from the paper's tables and supplementary files (Rummagene). Names were converted to human gene symbols, whatever the organism studied; row order is not kept.

Column: pone.0103618.pdf-5-Unnamed_0
Genes (11): BAX DIO2 DMTN ERH FKBP9 GPRC5C ODAD4 PPM1A PPP3R1 RASD1 ZIC5

Column: pone.0103618.s001.doc-0-Gene_symbol
Caption: found to be up-regulated in KBD adults but down-regulated in KBD children (detailed in **Appendix S1**)  List of common differentially expressed genes in two groups. Although these differentially expressed genes were shared by two groups, they expressed asynchronously in KBD children and KBD adults. This table includes 7 genes down-regulated in KBD children but up-regulated in KBD adults and 9 genes down-regulated in KBD adults but up-regulated in KBD children.(DOC)  Click here for additional data file
Genes (15): APAF1 BDP1 BIRC3 CASP6 CD3G DSTN FBLN1 GPX7 HBB MPP1 ROBO3 RSRC1 SCNN1B SEC14L4 WNK1
